Source: Rummagene, which extracts columns of genes from supplementary tables. Genes are given as human symbols even where the study used another organism, and not in the table's order.

Genes (131): ACTN1, AHNAK, ANPEP, AP2A2, AP2B1, ATXN2, BAG2, BANF1, CALM2, CAPRIN1, CDSN, CLTC, COL18A1, DAZAP1, DDX1, DDX17, DDX5, DDX6, DHX9, DIRAS2, EIF2S3, EIF3CL, EIF3F, EIF3G, EIF3H, EIF3L, EIF4A1, EIF4G1, ELAVL1, EMD, ERH, FAM120A, FASN, FLNA, FMNL3, FMR1, FUBP3, FUS, FXR1, FXR2, G3BP1, G3BP2, GNA12, H3-3A, HNRNPA1, HNRNPA2B1, HNRNPA3, HNRNPF, HNRNPL, HSP90AA1, IGF2BP1, IGF2BP2, IGF2BP3, ILF2, IMMT, ITPR3, KRT222, LARP1, LRRC59, LSM12, MATR3, MOV10, MT1X, MYADM, MYH9, MYL6, MYO1B, MYO1C, NES, NONO, NUDT21, NUFIP2, PABPC1, PABPC4, PLEC, PPL, PRRC2C, PSPC1, PTBP1, PURB, RAP1GDS1, RCN2, RPA1, RPA2, RPL17, RPL18, RPL26, RPL31, RPL35, RPL38, RPL39, RPL4, RPL8, RPLP0, RPLP1, RPS12, RPS15A, RPS19, RPS2, RPS20, RPS26, RPS27L, RPS29, RPS3, RPS3A, RPS6, RPS7, RPS9, RTCB, RTRAF, S100A6, SACK1H, SAMD4B, SPATS2L, SPTAN1, SPTBN1, SRSF1, SRSF2, STAU1, SYNCRIP, SYNM, TSLIG3A, TUBB4B, U2AF2, UBA52, UPF1, USP10, XRCC6, XRN2, YBX2, YBX3
Column: MCO2-5-e751-s001.pdf-0-Gene_names

Paper: PMC11417426
